Gene lists read by software from the paper's tables and supplementary files (Rummagene). Names were converted to human gene symbols, whatever the organism studied; row order is not kept.

Genes (34): GATA4 CDX2 GAPDH TFAP2C NANOS3 SOX7 TCL1B TBXT LAMA5 DNMT3A SOX15 PPIA DPPA3 FOXH1 PRDM14 SOX2 MIXL1 GATA2 GATA6 KRT18 DNMT3L DDX4 IGF1 FOXA2 FN1 FOXA1 POU5F1 BMP4 COL6A1 PRDM1 SOX17 NANOG CER1 PDGFRA
Column: sdata201767.nxml--Gene
Caption: quality cDNAs for library construction based on the combinations of the lineage-specific gene expression (**Table 3**)  Primer listBMP4CDX2CER1COL6A1DDX4DNMT3ADNMT3LDPPA3FN1FOXA1FOXA2FOXH1GAPDHGATA2GATA4GATA6IGF1KRT18LAMA5MIXL1NANOGNANOS3PDGFRAPOU5F1PPIAPRDM1PRDM14SOX15SOX17SOX2SOX7TTCL1BTFAP2CXIST

Paper: PMC5477564
